Paper: PMC11562816
Gene lists read by software from the paper's tables and supplementary files (Rummagene). Names were converted to human gene symbols, whatever the organism studied; row order is not kept.

Column: 12933_2024_Article_2442.nxml-Table_2-Candidate_gene
Genes (13): ALDH18A1, BCR, DPEP2, GAD1, GAD2, GGCT, GGT1, GLS, GLS2, GLUL, GOT1, GSR, GSS

Column: 12933_2024_2442_MOESM2_ESM.docx-0-Unnamed_4
Genes (16): ALDH18A1, DPEP2, GAD1, GAD2, GCLC, GCLM, GGCT, GGT1, GLS, GLS2, GLUL, GOT1, GOT2, GSR, GSS, OPLAH
